Paper: PMC7921872
Source: Rummagene, which extracts columns of genes from supplementary tables. Genes are given as human symbols even where the study used another organism, and not in the table's order.

Column: main.nxml--Gene
Caption: with specificity check performed on primer pairs. The information about primers is shown in **Table 2**  Sequences of primers used for quantitative real-time PCRIgAIgGIgMCLDN1CLDN5OCLDJAM2TJP1TLR5TLR21IL2IL6IL7IL12-βIL18IFN-γTGF-4βHPRT1TBP
Genes (11): CLDN5 IL6 CLDN1 TLR5 IL2 TJP1 HPRT1 JAM2 IL18 IL7 TBP
